Paper: PMC9313013
Gene lists read by software from the paper's tables and supplementary files (Rummagene). Names were converted to human gene symbols, whatever the organism studied; row order is not kept.

Column: biomolecules-12-01009.nxml--Associated_Disease
Genes (5): BOLA3, ISCA2, FDX2, NFU1, ISCA1
